Gene lists read by software from the paper's tables and supplementary files (Rummagene). Names were converted to human gene symbols, whatever the organism studied; row order is not kept.

Genes (18): BGLAP, BGN, CD34, COL1A1, IL6, ITGB1, LUM, MAP2, NEFM, NES, NSMF, NT5E, PPARG, PRNP, PTPRC, SCD, THY1, TUBB3
Column: 1746-6148-8-169.nxml--Genes
Caption: nervous cells was monitored via analysis of the expression levels of differentiation markers (Table **1**)  Cell surface, adipogenic, osteogenic, chondrogenic and neurogenic markers analysed by RT-qPCRCell Surface MarkersCD29CD34CD45CD73CD90CD105PPARGSCD1IL6COL1A1BGLAPBGNLUMNESNEFMNELFTUBB3MAP2PRNPHousekeeping genesG6PDH2HPRT3

Paper: PMC3514285
